Source: Rummagene, which extracts columns of genes from supplementary tables. Genes are given as human symbols even where the study used another organism, and not in the table's order.

Genes (6): C3, C2, C7, C5, C4A, C6
Column: v1.xml-Table_6-Cfg

Paper: PMC13568329
